Source: Rummagene, which extracts columns of genes from supplementary tables. Genes are given as human symbols even where the study used another organism, and not in the table's order.

Genes (34): MOSMO MSL2 GARRE1 ATAD2B CASP2 UBE2Z NRAS WIPF2 EN2 WSB2 FOXJ3 TEX261 DYRK1A ETF1 PRCC TNS3 SSRP1 E2F6 CYTH2 STK4 RARG MORF4L2 RAP1B PAFAH1B2 RPRD1A SFXN2 KAT6A MAP3K3 YWHAZ LYPD3 PSMF1 SLC31A1 TXNL1 HNRNPK
Column: 42003_2024_6213_MOESM3_ESM.xlsx-Fig_5a-diff_TCGA; 42003_2024_6213_MOESM3_ESM.xlsx-Fig_5a-Unnamed_7; 42003_2024_6213_MOESM3_ESM.xlsx-Fig_5a-Unnamed_8

Genes (34): WIPF2 MORF4L2 TNS3 HNRNPK CYTH2 RAP1B STK4 SFXN2 LYPD3 E2F6 GARRE1 MOSMO ETF1 PAFAH1B2 RARG UBE2Z MSL2 CASP2 MTMR3 SSRP1 NRAS RPRD1A PSMF1 DYRK1A MAP3K3 PRCC KAT6A FOXJ3 SLC31A1 ATAD2B EN2 WSB2 TXNL1 YWHAZ
Column: 42003_2024_6213_MOESM3_ESM.xlsx-Fig_5a-Unnamed_1; 42003_2024_6213_MOESM3_ESM.xlsx-Fig_5a-Unnamed_73; 42003_2024_6213_MOESM3_ESM.xlsx-Fig_5a-Unnamed_74

Genes (30): MOSMO SFXN2 RARG WIPF2 CASP2 MTMR3 KAT6A RAP1B TNS3 GARRE1 CYTH2 YWHAZ PRCC UBE2Z SSRP1 ETF1 MORF4L2 MSL2 EN2 NRAS SLC31A1 WSB2 STK4 DYRK1A PSMF1 RPRD1A ATAD2B PAFAH1B2 TXNL1 FOXJ3
Column: 42003_2024_6213_MOESM3_ESM.xlsx-Fig_5a-Unnamed_2; 42003_2024_6213_MOESM3_ESM.xlsx-Fig_5a-Unnamed_50; 42003_2024_6213_MOESM3_ESM.xlsx-Fig_5a-Unnamed_51

Genes (31): SSRP1 NRAS DYRK1A PRCC FOXJ3 SLC31A1 SFXN2 CASP2 GARRE1 STK4 YWHAZ MTMR3 RPRD1A ETF1 TXNL1 CYTH2 TNS3 MAP3K3 HNRNPK RAP1B RARG E2F6 MOSMO LYPD3 PSMF1 MSL2 EN2 WSB2 WIPF2 TEX261 PAFAH1B2
Column: 42003_2024_6213_MOESM3_ESM.xlsx-Fig_5a-Unnamed_3; 42003_2024_6213_MOESM3_ESM.xlsx-Fig_5a-Unnamed_27; 42003_2024_6213_MOESM3_ESM.xlsx-Fig_5a-Unnamed_28

Paper: PMC11076483
